Paper: PMC8442956
Gene lists read by software from the paper's tables and supplementary files (Rummagene). Names were converted to human gene symbols, whatever the organism studied; row order is not kept.

Column: table1.xlsx-Data_Sheet_1-DNMT1
Caption: Click here for additional data file
Genes (23): APPL1, FKBP3, HDAC2, HMG20B, KDM1A, MAP1LC3B, MBD3, MTA1, MTA2, MYBL2, NR2F2, PHF21A, RBBP4, RBBP7, RBL1, RCOR1, RERE, RUNX1T1, RUNX2, SENP1, SIN3A, SIN3B, TFCP2

Column: table2.xlsx-Data_Sheet_2-z
Caption: Click here for additional data file
Genes (7): FKBP3, HDAC1, MTA1, PHF21A, RBL1, RUNX1T1, RUNX2

Column: fmolb-08-720020.nxml--Unnamed_0
Caption: within the top 10%. The detailed information for each study included was listed in **Table 1**  Studies on HDAC family in ONCOMINEHDAC1Anaplastic oligoastrocytomaGlioblastomaHDAC2OligodendrogliomaHDAC4HDAC5Anaplastic oligodendrogliomaHDAC6Anaplastic astrocytomaHDAC11
Genes (6): HDAC1, HDAC11, HDAC2, HDAC4, HDAC5, HDAC6
